Paper: PMC11749607
Gene lists read by software from the paper's tables and supplementary files (Rummagene). Names were converted to human gene symbols, whatever the organism studied; row order is not kept.

Column: jitc-13-1-s002.pdf-0-Gene_name
Genes (10): TRIM28 CYCS PARP1 GSDME CGAS ACTB H2AX CASP3 HMGB1 AURKA

Column: jitc-13-1-s002.pdf-3-Gene_name
Genes (11): ARG1 ANXA5 PTPRC CD8A GZMB ITGAM FOXP3 PDCD1 CTLA4 IFNG CD4
